Paper: PMC10353998 (part 4 of 25)
Gene lists read by software from the paper's tables and supplementary files (Rummagene). Names were converted to human gene symbols, whatever the organism studied; row order is not kept.

Column: 41467_2023_39965_MOESM7_ESM.xlsx-WTvsP633Lnuc_A5SS-Unnamed_1
Caption: to RBM20-WT iPSC-CMs, we employed rMATS33. We observed fewer differential splicing events in P633L-nuc (23**4**)  Supplementary Data 4
Genes (2251): LRCH3, NIPAL1, FAABTP, SLC36A4, DCAF5, MLX, TADA2A, BECN1, APBA2, HEY1, TRMT9B, SYNGR1, DUS1L, PAFAH1B1, STX10, TGFBI, PPARGC1A, EIF4G2, SHMT2, RMND1, CCDC88A, PLEKHB2, PNPLA8, PSMA4, GADD45B, EIF4B, DBNDD2, RAB15, CALM2, SRSF1, CPS1, COPS3, UPP1, WASHC4, IDUA, AUTS2, CASP8, CENPX, ACTL6A, TRAIP, CDAN1, WT1, SLC22A17, PNISR, PPP1R7, EVC2, TUBGCP4, DUS4L-BCAP29, FRMD5, DET1, CEP104, FBL, ARFIP2, MED15, IMP4, TSN, TMEM134, MIA2, RAD50, PKD1, PAIP1, DNAJC11, NKIRAS2, SLC11A2, CEP41, AHDC1, CIT, DNAJC27, WDR4, PPP2R2A, HNRNPA2B1, GGCX, STK36, NETO2, VCL, ATR, PLCB2, KRAS, PLCD1, CHD9, GPR162, DDX56, MIER1, CARF, KDM5C, NFAT5, SZT2, CIAPIN1, PPP4C, HEXA, NDRG1, PLK4, HMGA1, NEDD1, SESTD1, NPEPPS, NDUFA13, FBXW5, PARN, AFMID, LDAH, DCUN1D1, GGA1, PDXK, TENT4B, TMBIM6, DLG4, MGST1, SH2B1, MGA, TMEM9, WWC2, AMHR2, ATP7A, ITPA, PROSER3, CNN2, QTGAL, CDK18, COMMD10, CREB3L4, CDK10, FAT1, AP1G1, VTI1B, PRKCSH, NR1H4, TAF6, GCNT2, ZNF135, LIG1, COX7A2, ADD1, LRRC49, POR, DRG2, C18orf54, NCOA3, MSH5, TNS2, CSNK2B, KCTD18, EPB41L2, CAPS2, NBPF3, CSAD, TPCN1, GDAP1, NT5DC2, CPNE1, THRB, MEF2C, PEA15, NIT1, COPB1, SCRN2, TM6SF1, CLCN2, DLG1, EZH2, TSTD2, CASP3, RPUSD4, LCOR, NFATC4, TYW5, KHSRP, FCF1, PSMD4, MCRIP2, RAB10, TMEM245, BCS1L, SPTAN1, EIF3CL, SNF8, ZCWPW1, HNRNPH3, TRPT1, CNOT6L, VPS52, TTC23L, NADK, DMKN, ZNF484, DPP4, RAB17, PNCK, KLHDC8B, IFT56, BZW1, CLN3, POPDC2, IL17RC, NBPF26, MCM8, FRMD6, FBXL2, SIPA1L2, GPAA1, PYROXD2, RRAGB, ZDHHC3, FKTN, ZDBF2, GPRC5C, TECPR1, NAE1, RPL13A, GPSM2, CNOT12, AMPD2, RNF25, WDR35, VCPKMT, PLEKHH2, ZNF696, CDS2, TRMT1, NUCB2, CUTA, PRC1, SYMPK, POFUT2, DYNC1H1, TDP1, ZNF180, TMEM170A, VPS50, ASCC2, SKIL, PRDM10, DPP3, PEX5, MTCH1, ARHGAP19, HADHA, DDX46, IL4I1, TOP3A, TRMT2B, APLF, NOL3, ARMCX5-GPRASP2, SEC11C, SLC50A1, SLC25A3, TMX1, NAT9, ENGASE, ZNF461, PPP1CC, PTGS1, TCF7L2, HERC1, RABGGTB, GABPB1, MYL7, U2AF1L4, LRRC75B, IQCC, DNAJC19, TMEM169, RPL17, TPP2, CFL2, NPM1, ABHD17A, CLSTN1, NUP98, CCDC136, EHMT1, VPS29, NDUFS1, POMT1, CENPT, CTNS, HDLBP, LGI1, ZNF30, PHACTR4, FOXN3, L3MBTL1, TMEM208, SMG9, HSPB1, NEURL4, EXOC3, ZNF740, HOOK2, MUS81, CNTROB, ATXN2L, IGF2BP2, NXPE3, TBCE, MAPRE3, ZNF621, STARD5, LAMA4, LAMTOR4, EIF3I, TMEM218, ODAD1, ADGRB2, FARSA, TNRC6C, FBXO3, GOSR2, TIA1, FLNA, CLTCL1, TASP1, ITGB1BP1, NPHP1, DOCK7, TRPC4, TM7SF2, TRERF1, EPC1, BOC, TTC21A, WWC1, CCDC57, GART, CHRM2, MED12, CLCN5, DTYMK, HTT, LDB2, SNAPC5, MICALL1, MB, COP1, STAG3, SLX9, SGCE, EIF3K, RPS16, EEF1B2, TMCO6, ERCC8, CACNA1C, GDNF, LETMD1, DNAAF8, TOX4, ALDH18A1, MRPS11, CNOT8, PARL, C6orf136, HSCB, CHUK, PPP1CA, POLL, SMARCD2, POP5, ZNF37A, HNRNPA3, TTC8, NDUFB10, ATP13A2, GIGYF1, KIZ, TACC2, KHDRBS1, PROM2, USP37, MZF1, FKBP5, ANKMY1, AGER, PAXBP1, OGFOD3, ZNF692, IFT81, TEK, ZNF276, ARHGAP22, ROGDI, IRF9, C8orf76, ELF3, CELF2, FAR1, SUMF2, MFF, DENND2C, DNAI4, DDX51, SLIRP, GSK3A, KLF7, CSPP1, DAG1, GNL3, RNF170, TMIGD2, DCAF8, FAM219A, PRKAG1, POLG2, RPE, ZHX3, MAT2B, TCF25, DCTN2, BICD1, STAT2, SYNPO2, CAMK2G, BCL9, MADD, MATCAP1, RRM2, VMA12, INTS2, CAPN3, SH3BP2, ZNF382, MTA3, SLC7A7, MINDY2, IGSF11, LCA5, C12orf57, ATP5MF, ENTPD4, TBCD, MAEA, UBE2V1, PAK4, ZNF66, PKM, RGS9, INPP5K, OBSL1, TLE2, CIZ1, TRAPPC11, ZFYVE26, DHPS, UBE3B, CERS2, SH3GLB1, ZDHHC4, ZNF862, PBX4, RMP64, B3GALNT1, ITGB1, ZNF35, TRIO, UBE3A, SRRM1, MTO1, BRWD1, ZNF195, TMEM94, SIRAL1, HUWE1, KRABD3, MTX1, ATRIP, CLCN6, PREB, STARD10, SMUG1, GSDMB, NRP1, HTR7, CLDN12, TSLIG1, NAALAD2, ELP6, DAB2, MAPK10, RHOT2, DAB1, PAN2, FAAP100, GMPPB, SLTM, RBCK1, RNPEP, MIGA2, HELZ, NECAB3, ABCG1, CABIN1, ILKAP, CPSF3, SCAF8, U2AF2, ALDOA, TALDO1, ZDHHC14, EIF1AD, DEPDC5, C5orf22, SPATA7, EFTUD2, SRRT, TXNRD1, RAD51, STARD3, ARMCX4, NDUFS3, MICAL2, SEC61A1, TMEM175, MTAP, EMP3, RRBP1, PIGG, NAA10, MTARC1, STARD9, DCAF11, SMCO1, INTS11, CLN6, FOCAD, PHYHD1, UBE2T, TF, MBD1, CEP78, ZNF592, SMARCE1, POLR2F, CLCC1, ZNF383, SNX17, PGAP2, DHX38, RAB3IP, ALG1, TNNI1, PPFIA1, MCMBP, SSH3, ZSCAN25, RAD51AP1, NAA38, OSGEP, KIAA1191, CSNK1G2, NRP2, LTBP2, PFDN5, ZBTB35, PHLDB1, DMPK, MYD88, TAX1BP1, MAN2A2, OSBPL5, SIRPA, BBS2, TRIM45, CFAP251, POLR3H, IKBKB, AFDN, NT5C, ZNF415, RAP1B, GSKIP, PLEKHB1, PRKRA, MFN2, SPATA6L, SIKE1, ING4, PARD3, DPAGT1, ELAC2, TSPAN4, PHB2, REEP1, BACC1, CILK1, OSBPL1A, IFT172, RPS19, DLAT, AURKB, AQR, STK16, CIAO3, LCLAT1, ZFP30, PPIH, LPIN3, AP4M1, GPRASP3, ENSA, UMPS, ARFGAP2, STUB1, FIGNL1, ART5, DPP7, SLC25A19, FAM193A, MGAT4B, METTL4, LGMN, YJU2B, CEP295, NKAPD1, NDRG4, MITF, BZW2, CCDC24, HAUS4, SPATA20, ATF7, NEMP1, HNRNPC, RPS3, NVL, SPIN3, MDK, WIPI2, DNAJC16, POLR2E, ISY1, HGS, KIFBP, APTX, COG4, TLE3, KREMEN1, LMO3, PIGT, ZNF695, PCM1, NONO, BAX, DDX5, CNOT1, SLC12A4, RPS3A, FPGT, IQCB1, HYI, AP5Z1, TRIM16, ADAMTS6, WBP2, AKR1E2, MIGA1, HLCS, WHR1, PFKP, ENPP2, INPP5B, RABGAP1, CDC42SE2, LYN, PPP4R3A, CYB5R5, AAAS, ZNF418, MGLL, BRD8, MSTO1, PLPP5, DBN1, FXYD6, ACOX2, SEPTIN2, SGO1, ITGA7, GLTP, HEMK1, ALMS1, PDXDC1, PNPLA6, LCORL, YPEL5, ZNF649, PRMT7, SYNE1, RAPGEF2, NCKAP1, TCIRG1, HIPK1, GAPDH, DRC9, PCYT2, TTF2, TCF3, BABAM1, NGLY1, ARL6IP4, PRPF39, BCO2, FSD1, ZNF652, DBF4, DAP3, CAPN2, ZNF559-ZNF177, ATAD2, POLR2J3, ZSCAN26, PRMT5, FAM47E, ZNF559, CNOT6, SLC29A3, NME3, CSF2RA, HDAC7, ZSWIM8, SETDB1, MID1, SMARCD3, INSIG2, HSPB7, SLC25A14, GTF3C1, UGP2, ATP7B, PHKG2, RNF187, TRMT6, TGFB1, ELMO2, TSPAN32, BACE2, LIG3, NDUFS8, SEC14L1, CD82, TCEAL1, USP7, PHC3, DBNL, ZNF7, LRRCC1, ODF2, MAP3K9, SETD5, ACHE, ATG4D, NOSIP, EXOSC2, DDX41, IMPDH2, PHGDH, PPIA, UBQLN1, POLD3, UROD, DECR2, ADARB1, HECTD4, PCYT1A, CCDC66, SPINT1, KAT2A, GMIP, PACS2, NDUFV2, MLH1, IFI27L1, MKNK1, NTHL1, ATP5MG, PTK2B, EGFLAM, PRPF40A, IFT52, HDAC9, GGA2, PMS1, NAA16, PARP2, FAM219B, POLR2I, MTF2, IFT22, RWDD3, SS18L1, ZMAT2, COPG1, CCDC7, BCAR1, WDR26, BRPF1, RRAS2, AKR1B1, AKAP9, MATR3, GON4L, HADH, ATP2C1, NTAN1, PTGES3L-AARSD1, TIRAP, TRPM4, ABR, COPB2, LIN37, CCDC14, CLPTM1, ELP1, TMED7, RNF31, FAM149B1, SVIL, ZNF160, ZNF598, MAP3K4, RAD9B, TTLL5, UBE2N, SRSF7, NAB1, KRTCAP2, NCBP3, EMC1, ECI1, CWC25, FAM91A1, TMUB2, ITFG2, TMEM177, UBR5, RPS2, DOC2A, P4HTM, TDRKH, RNF144A, TMEM87A, AP3S2, TCEAL4, STRADA, DNAH11, HNRNPH1, UBE4A, PPP2R3C, DDX47, RPL28, FGFR2, NLN, PIGN, CENATAC, FLOT2, IREB2, DEDD, USP5, MORC2, KIF21A, USP4, CLIP2, IRF2, IMMT, CTBP1, ARPC1B, WDR91, CCNG1, ERBB2, GAA, LRSAM1, PIH1D1, SUV39H2, NCOR1, PUS7, AIFM1, SKP1, NCOA2, ACTR6, KIAA0586, CPLX2, PGM3, SORBS1, EFCAB13, TRMT10B, UBAP2L, ARMC10, SGK2, COXFA4L2, ZNF341, QTRT2, MIB2, IRF2BP2, POLR1B, EEF1D, TMEM98, AIRIM, NUCB1, ERAL1, SEPTIN4, PTOV1, GALE, POMGNT1, PHF12, MAN1B1, PLOD3, SUOX, AURKA, LMLN, ABHD11, ANXA2, USP9X, RPL21, DLST, PPIE, MTERF1, RPL7L1, ST3GAL3, RPL30, SUCLG1, RNF185, ADH5, POMT2, PLCE1, PNPT1, UBR1, GEMIN2, CCNDBP1, SHF, ADAMTS13, DNAJC24, TEAD2, HNRNPAB, TRPM7, PILRB, BLTP1, ARIH1, CHD8, BCL2L11, TANC2, TRAPPC6A, PRKAR1A, R3HDM4, ZNF761, PSMA7, CARM1, FBXL12, ADAR, HSD3B7, PLAGL1, RPS8, STAT6, BDH2, NUDT16L1, NMT1, ELP4, CDK5RAP3, CERS5, C22orf15, MLF2, DMAC2, DVL2, PPP1R12A, C2orf92, ZNF846, GABBR1, SAMD11, CCHCR1, CHMP1A, ELMOD3, NACA, ALS2CL, PUM1, CALD1, ZNF527, NPC2, CLPX, INTS8, CACTIN, KLHL24, PCMTD1, FDPS, AKT2, SNRPA, SNX11, FIBP, KIF22, MOCS2, SLC25A22, ALG13, PTCH1, APEX1, ZNF561, INTS14, GSTZ1, ZMYM2, RDH11, CBX1, YBX3, NDUFAF7, CPT2, CCDC191, ASIC1, BCAS3, ECT2, SEC23B, KPNA2, MTHFSD, ARMH3, VEGFA, ALDH3A2, CENPC, STAT3, THAP5, ITGA3, CLINT1, WDR18, CTIF, MYO19, NUP35, G3BP1, GLMP, PBRM1, INTS6L, MRPL21, PSME1, NEK11, ZGPAT, SDCBP, PHF1, INTS10, PHF5A, CUL2, KMT2C, TMEM33, CDRT15, AACS, TPM1, MYL3, SCRIB, COBLL1, GAPVD1, MED22, NBPF12, GUK1, MARK2, RAD51C, NFS1, JMJD8, CYTH2, ZNF879, ANXA4, ZNF544, EPS15L1, SLMAP, SOCS7, NUDT1, IFT140, RALGAPA1, UTP4, HSF1, PACRGL, CHID1, BCL3, RFX5, LRRC28, PCNX1, ADAMTS10, MAP4K4, IL6ST, KAT6B, RPL41, MYRF, HSD17B7, GOSR1, NPEPL1, SLU7, ISYNA1, PLPPR2, CSPG5, ERMAP, ACSF2, IVD, SDHC, HAUS1, TOP3B, AFTPH, MORN2, BRSK1, PGD, CCDC78, IDH3B, FBXO38, MRPL55, DCC, HEATR6, CLK4, ATP6AP2, CLEC16A, TMTC3, CORO6, PPP6R3, BIVM, RSRC1, TRIM24, PITRM1, TMEM67, CPEB3, MBD4, CDIP1, DENND4A, ARHGEF9, ADSL, NDUFS2, GEMIN8, DRP2, POLI, TRAPPC14, SLC2A4, BCL7A, THOC5, CSNK2A1, NT5C3B, TXNDC9, ZNF280D, FBXL19, CYP2D7, MYO7A, RBBP5, COQ6, LMNA, TOM1, CTSL, CTSA, SDR39U1, MTRR, ALG11, CANX, REPS1, NME7, AEBP1, AOC2, PYROXD1, ATP5F1A, SNRPN, KDM5D, ABCD4, ZFAND1, OTULIN, RFC5, TUBGCP6, MRPL24, RPL19, PIGA, HYOU1, ZIK1, ADAM17, RNASEK, MAPK8IP3, THOC1, LOXL1, NME6, CPT1C, TRMT11, GFAP, IKZF2, GORASP1, NSD3, ZNF664, COL2A1, THOC2, SPECC1, EIF2D, ARHGDIA, LRP1, CD46, SF3B2, KTN1, OGFOD1, REX1BD, CLK3, ETS2, ENO3, FAM185A, DVL1, TTLL4, UBE2J2, NECAP2, USP32, RABGAP1L, SRSF11, FLNB, RNASET2, SCN3B, ZNF302, GADD45A, PABPC4, TTLL1, ZNF493, LCMT1, DHDDS, TRO, MRPL43, NDRG2, ITPR1, GPI, MYO18A, VPS8, INTS1, CHD4, VPS28, SCARB2, LGALS3BP, RAB34, ZNF552, ITCH, CIRBP, FHIP1B, TFG, FASTKD4, ASPSCR1, SSBP1, TRAF4, ZCCHC17, HNRNPA1, DHFR2, ALG6, RINT1, RPUSD3, SLC52A2, EFCAB14, ADD3, CA14, ANGPT1, MALT1, PARP9, SUN2, CIBAR1, SHKBP1, TNNT2, CUL4A, WDR83, PDPN, EPOR, STK11IP, CTDSP2, PCNT, LONP1, FAM111A, DMAC2L, PLEKHH3, COPS6, FIP1L1, CGRRF1, TRAPPC4, SSR2, GANAB, PLD2, DST, SLC4A7, SGCB, EEF1A1, DGLUCY, QPRT, ADCY7, KMT2A, TNNI3, PPP1R9A, ZBTB44, EIF3G, ZKSCAN8, TMEM68, MERTK, GYG1, MVD, NADSYN1, CTNND1, PTBP2, CNBP, HSD17B4, ALG9, WNK1, ZNF410, FAXDC2, EPSTI1, GOLGB1, ATAD2B, SPACA6, NUDT4, SMC6, FAN1, FASTKD2, NELFE, PCK2, ZWINT, UFM1, TLN2, H2AZ1, DNM1, NCDN, CPSF7, CARD19, RPAIN, ZNF235, KRABD4, FANCI, RHOC, COA1, DNAAF3, SLC9A6, NDUFA10, ATP5PO, ARMCX2, ARHGAP11A, CDK20, SP100, ZNF596, ATOSA, PQBP1, PTPRU, COL16A1, TMTC4, PLSCR3, TM2D3, COMMD2, DNAJC17, RPLP0, IP6K2, SLC25A1, PLIN3, SYVN1, NTAQ1, DEDD2, DDX19A, ZNF821, NOP16, RNF123, DCTD, RCC1, RBM10, BPTF, UPF1, SEPTIN7, OSGEPL1, BUD23, GLA, C12orf43, RIT1, PTPDC1, GMPR2, FXR2, WDR73, SH3TC2, DAPK2, NOB1, STK38L, NHEJ1, NUMA1, MAP3K3, CEMIP, TTC19, CLEC2D, CDK5RAP2, ADAMTSL5, WBP1, SHPRH, ATP6AP1, ULK3, NCOR2, DGCR8, AKAP8L, SLC38A9, NNT, PRP4K, COX4I1, WTAP, NFE2L2, SELENOW, AARS1, ANK3, BTN2A2, NRG4, SLC67A2, DPM1, ADAMTS19, ANKRD42, NAA40, RNF38, EXOSC10, CYP46A1, TVP23C, PPFIBP1, SH3RF2, CHTF18, USB1, KDM6A, GPRASP1, RASA4, HDHD2, TACC1, FCSK, ADAM9, CYB561A3, SURF2, MPHOSPH9, NEK3, PCMT1, MYO15B, FES, ANKHD1, ZNF707, WDR47, CAST, TWNK, ZNF185, ANAPC4, MLF1, FAM227A, TAF1D, RSRP1, LZTR1, SERF2, SMG7, DPH1, ZNF202, INO80B, DMAP1, BPHL, SMARCA4, PRMT1, ZNF266, HFM1, EMC4, PIMREG, MAP4, ANKRD12, NT5M, AFF2, SLC12A7, EHMT2, EIF3F, GSTCD, RABL2A, SKP2, LARS1, SLC26A6, USP8, ZNF112, PMPCB, SMARCB1, GATD1, FNTA, RTN2, CDV3, CD151, RETSAT, ANKMY2, METTL8, NCKIPSD, CD4, PHOSPHO2, OS9, HLA-A, TLE1, ZNF33A, RREB1, KMT2D, NUP42, NBPF20, TPRKB, DDX3X, ZNF3, CDKN1C, NUBP2, SSR3, INPP5F, AFAP1L2, ADAM19, MDH2, CHCHD7, FASTK, NDUFA5, COQ7, MYL6B, RPS15A, MCTS1, PHC1, EXD3, DENND4C, SPEG, FECH, MRTFB, EPB41L4A, ENTR1, GARS1, WDR19, ACTR1B, OCIAD1, CAMK2D, APLP2, SYTL2, NR1H2, FAM171A2, WDR90, NOL6, DNAH14, NCK1, STK40, CLMN, ZNF791, INPP5J, MXI1, DEF8, SLC35A2, IFI6, HAUS5, MFSD11, GRHPR, TCTN1, RALGDS, TBC1D7, PDE4DIP, MOGS, ST6GALNAC6, HSD17B12, P4HA2, FUZ, KDM2A, ZZEF1, TTC31, BTAF1, DPH2, CNKSR1, PLD3, ZMYM5, WDR74, CSTF1, ZNF207, NME4, AKTIP, CCNT2, ITPRID2, SPAG16, NEBL, MAP3K12, MAPK12, ZC3HAV1, ZC3H14, KLHL36, MRPL38, ITSN1, USP21, PCSK6, MYL4, HMG20A, SLC44A3, SMARCA1, CARD8, UQCRH, GORASP2, WIPI1, EML6, C1orf35, SMIM29, NAPRT, POPDC3, RSRC2, SOD2, ANAPC15, TMEM258, PARP1, TLL1, BCR, MEN1, LARP7, YWHAE, RFNG, ASAH1, HM13, CENPK, UNC45A, XPO1, ZNF283, IRF3, NIT2, RPSA, SEMA4G, TARBP2, SYNE2, PAQR6, ERI2, MOSPD1, PRKD2, OBSCN, COMMD4, ZNF610, DLGAP4, STX16, SORBS2, PLXNB2, STOX1, ZNF229, ERCC3, CUL7, GSTK1, PDCD6, ZFP90, LSS, CENPH, IWS1, SF3B1, PCDH7, EFEMP2, VARS1, DENND5A, ING5, RB1CC1, DGKZ, POLD1, MDM2, CHD3, IFTAP, KBTBD2, RO60, SERHL2, OSBPL3, DLG2, TRIM6, TATDN1, TM2D2, BLVRB, BIRC6, DPY30, RPS11, MRRF, CCDC200, VRK3, PTK2, CCNQ, ZFAND4, ADPRM, RAP1GDS1, ANGEL2, UBE3D, TXNDC17, ENTPD5, SIGMAR1, RPL7A, PSEN1, ENOSF1, MRPL28, N4BP2L2, CARS1, DDX1, JPT1, ASAP3, POLG, MTMR2, ZNF232, RWDD2B, SLC39A11, AASS, CDC42SE1, PTPRZ1, UFD1, IMPA2, TNNT1, MKS1, CHMP4A, STRN4, DENND10, SH3YL1, VAMP7, EPS8L2, KANSL2, ATXN2, SFSWAP, ANKDD1A, NFIB, TMF1, CXXC1, R3HDM1, NELFCD, PIN4, MYL6, UBE2I, RBM3, ACAA1, MST1, RPP21, FGF8, PPIF, MAU2, TRIP12, KLHDC1, MAP3K13, POLR1C, EXOSC1, TSFM, RAI14, RNF220, ALDH7A1, CDC37, TAF1, CCNB1IP1, ABCB8, HTRA2, THBS4, MCM4, SAAL1, TRIT1, USF1, RPS25, RMND5B, ZNF827, FBRSL1, DHRS12, LMBR1, TSEN34, MRPL9, ATG9A, RANBP3, CYB561D2, EYA4, SACM1L, XBP1, NPRL2, AREL1, MSANTD2, PIGH, DVL3, PDZD4, METTL23, IFI35, TRH, GTF2H2C, SPG7, GIT2, PCID2, RABGGTA, TMEM176A, MINK1, TP53BP1, ZNF711, TRPM3, KPNA6, DAPK1, KLC1, PCBP4, SYNCRIP, HMGN2, ATP8B3, FBXO9, RPUSD1, UTY, PARP6, AFG2B, ZNF674, MON2, MYL5, LIAS, GTF2A1L, NEIL2, SAFB2, EOGT, EFR3A, GNL3L, SMC4, PANK2, SH3D19, SMARCC2, GARNL3, SEPTIN10, CEP95, NOP56, ACAD9, EXOG, TMEM106C, HUS1, NCAPG, NRXN1, VCF2, CHD2, TBCB, TAMALIN, THBS3, LDB1, ARHGAP26, DIS3L2, ZNF688, SEMA4B, G3BP2, HNRNPU, DHCR7, AGL, VAMP4, ADCY9, TBP, TMEM150A, LIN54, ZMYM1, RSKR, NOAZFP, NDUFV1, SRSF5, SDAD1, CEP63, WDR46, ACAA2, TGFBR3, TFRC, NABP1, HDAC10, DHX57, PRPS2, NEK9, RPL3, AGPAT1, ROCK2, FKBP10, DLK2, CBLB, KCNAB2, SND1, RBM5, POP4, MFAP4, CES2, ZMYND8, RAD21, ATP11B, FPGS, ZMYM3, FAM234A, TAF15, LRBA, RAD9A, RPS6KB2, MCOLN3, CDK11A, TBK1, ALKBH6, TCF7, EPB41L3, NR3C1, ADGRA3, PVR, CCDC159, IRAK4, KDM5B, BIRC5, SLC5A9, FBLIM1, PRRT2, HDAC6, SYNJ2, SF1, CHD1L, SOX5, NMRAL1, CYREN, MUTYH, KIF2A, TRRAP, SAE1, NT5C2, NDUFAF6, CEP164, PLEC, OTUD5, TANGO2, POGLUT1, LMF1, CNOT4, INPP4A, DNAAF11, PTCD2, GTF3C4, SIDT2, YDJC, RPS20, APRT, SEC14L2, PHC2, CCNL1, NPLOC4, RACK1, ZBED11, MMS19, NARF, FKBP1B, MBD5, PTPN4, BEND7, POLR2G, PRDX1, CTNNB1, TRAPPC6B, RARB, SNX15, HSPA9, CACNA1A, CEP131, SNRNP70, EPB41, TIMM50, RSL24D1, PRPSAP2, RPS24, HMGN1, HPS4, NFKBIL1, THOC6, MTRF1L, RPL15, SAT2, RRM1, PNPO, CPEB2, CEP170, YY1AP1, USP48, ASB16, RNF126, CLASRP, TSC1, ZNF398, CBFB, HMGN3, POLM, FLACC1, SASH1, CYBC1, TTPAL, TSC2, GOLGA3, JTB, PABPC1, ARHGAP27, IGHMBP2, UBXN1, PTGES3, ADNP2, BAZ2A, SS18, TMEM126B, NUDT12, C19orf47, BCLAF3, MYCBP2, NOL8, NUB1, MGME1, DNAJC13, COL27A1, COX7C, EIF3L, PON2, RAD54L, ECHDC1, TTC14, PSMC3IP, MAPK3, FERMT1, ABCC6, BANP, ZNF641, NAA60, ANKRD13B, PIN1, PSMD6, HSD11B1L, GNPDA1, SELENBP1, DIMT1, DGKA, MAPKAPK5, PEX1, FLOT1, TOP6BL, DNAJC7, PCGF2, PLEKHH1, TRA2A, MAGI2, MTHFD2, SUMO3, USP54, XPNPEP1, E2F4, UBR3, MRTFA, SLC25A37, KAT14, BGN, UGGT1, DNHD1, AKR1A1, CLTC, MAD2L2, CACNA1G, FDXR, ADISSP, NTMT1, UNC5D, ROBO1, RBMS1, SNX14, RDH13, FAHD2A, NOLC1, SIRT5, AP1G2, TUBG1, GET1, GCDH, EIF3E, TMEM161B, YAP1, MARS1, MTIF2, SPATA6, SETD2, PFKM, BCAP31, FGFR1, MRPS2, NEDD8, SULT1A1, TCF4, COQ8B, CENPN, SCN3A, HECTD3, KALRN, EEF1AKMT2, RBMS2, PTPN13, BSCL2, CFAP410, SLC35A3, CIC, SSX2IP, TSPAN17, SGTA, PEX19, GPR108, PPT1, HPS5, KAT6A, STARD4, RPL10A, TBC1D8, STK25, PELP1, ACO2, TTLL3, ZNF148, PIDD1, U2SURP, PCDH18, OSBPL9, RPL35A, ARIH2, ZC3H11A, ACSF3, ERC1, ZNF384, ANKZF1, NPIPB5, RAD52, CDK16, NMD3, SEC31A, SELENOF, SH3BP1, ERICH1, EEF1G, PSMD11, HPS3, MTMR1, CS, ARHGEF40, B4GALT4, NDUFB8, CYTH3, UBE2H, COMMD6, IQCJ-SCHIP1, ACTC1, BBX, UBN1, TSEN15, RNF214, PTK7, SYTL3, ESPL1, KIAA0319L, ABRAXAS1, CTSH, UNKL, DALRD3, EWSR1, ST7, RIOK3, RNF146, PHB1, BAIAP2, COPA, OPN3, HP1BP3, PDCD2L, TEX9, PML, MPP2, MRPL11, CCDC120, SCN8A, GLOD4, MYO9A, DDX55, LINS1, ADAM11, EEF2K, AGBL5, TOMM5, DISC1, TSR1, ADAM32, GBF1, HEXD, PFKFB4, FANCL, PLRG1, UNC45B, RCHY1, FIG4, GNAS, SSBP4, ZDHHC23, SPATA18, SCAPER, NLE1, OGFOD2, FAM184A, DCUN1D4, ZNF528, SCAMP3, TRAPPC2, ASH1L, FXYD5, EOLA1, ERBIN, SEPTIN9, FTSJ3, SREBF1, PAXIP1, ST3GAL4, MPI, PARP14, SPIDR, ACTB, ZFPL1, XPO5, PPP2R2D, MYH7B, TESC, HMBS, ANXA5, NBPF9, RABL2B, TFDP1, LAS1L, NAP1L1, KANK2, CERT1, IDH3A, RBIS, EIF2B5, PSMC6, KIFC3, ANAPC5, RPS12, HPS1, AGK, GPR107, TP53I3, DNMT1, SMPD1, PLK3, PECR, TMC4, ADAMTS18, CLDND1, CRELD1, BRCA1, EML2, FGFR4, ACOX1, KNSTRN, PHRF1, SEMA3B, LARP1, NFATC1, FANCA, GCFC2, MPRIP, POLE, LNPK, SOX6, FBXO44, METTL26, QARS1, CASK, EOLA2, EIF4G1, CHIC2, FOXP1, KLHDC4, PRRC2C, UBTF, EZH1, MRPL52, RPL6, SCFD1, SLC41A3, TMEM230, ETF1, SLC37A4, ACTG2, PDGFRB, MRNIP, FZR1, CTSD, ZNF230, OPA1, WRAP53, KIT, CTSF, CLN8, CACNA1D, E2F8, KLHL17, PTBP3, PLXNB1, LTBP1, IL32, THUMPD2, SGCA, CEP120, IMPDH1
